Gene lists read by software from the paper's tables and supplementary files (Rummagene). Names were converted to human gene symbols, whatever the organism studied; row order is not kept.

Genes (98): ATF1, ATF2, ATF3, BATF, BCL11A, BCL3, BCLAF1, BHLHE40, CBX3, CCNT2, CDX2, CEBPB, CEBPD, CHD1, CHD2, CREB1, CTCF, CTCFL, E2F1, E2F4, E2F6, EBF1, EGR1, ELF1, EP300, ETS1, FOS, FOSL2, FOXM1, FOXP2, GABPA, GABPB1, GATA1, GATA3, GTF2F1, HDAC1, HDAC2, HMGN3, HNF4A, HNF4G, IRF1, IRF4, JUND, KDM5B, MAX, MAZ, MXI1, MYBL2, MYC, NFIC, NFKB1, NFYA, NR2F2, NR3C1, NRF1, PAX5, PML, POLR2A, POU2F2, RAD21, RBBP5, RCOR1, REST, RFX5, RUNX3, RXRA, SAP30, SIN3A, SIX5, SMARCA4, SMARCB1, SMC3, SP1, SP4, SRF, STAT1, STAT3, TAF1, TAF7, TAL1, TBL1XR1, TBP, TCF12, TCF7L2, TEAD4, TFAP2A, TFAP2C, THAP1, TRIM28, UBTF, USF1, USF2, WRNIP1, YY1, ZBTB33, ZBTB7A, ZNF143, ZNF263
Column: 41467_2019_10439_MOESM9_ESM.xlsx-Sheet1-Unnamed_2; 41467_2019_10439_MOESM3_ESM.xlsx-Sheet1-Unnamed_2
Caption: most significant differential expression are predicted to disrupt protein binding by RegulomeDb, compared with 11**7**  Supplementary Data File 7

Paper: PMC6547687
